Paper: PMC5608792
Source: Rummagene, which extracts columns of genes from supplementary tables. Genes are given as human symbols even where the study used another organism, and not in the table's order.

Column: 204_2017_1966_MOESM1_ESM.xlsx-Suppl_Table_1_-_Sheet_2-Supplementary_Table_S1
Caption: Supplementary material 1 (XLSX 577 KB)
Genes (308): ARRB1 CTSZ IFI6 GRIA1 IFI27 H2AC6 MT1H TAP1 CCR1 AGT STEAP4 MICB APOBEC3G IFIT5 RNF19B TRIM21 OPTN IRF9 RIGI PCGF5 SPATS2L C1S IFI30 IFI35 TLL2 HES4 NAA38 TDRD7 TRIM69 GBP2 APOL6 GCNT1 GLRX THEMIS APOL3 CASP7 NAMPT FABP4 PSMB8 TXNIP C3AR1 CD55 PDZD2 TNFAIP6 HLA-B DHRS2 GNB4 DDX60L IFIT3 HERC5 MT1X DSP MT-ATP6 SLC16A3 INHBA ERAP2 HERC6 GCH1 WARS1 MYL12A MT1F USP18 IFI44 SERPINB9 HLA-G CLEC7A MOV10 SECTM1 HLA-C GBP1 PARP6 IFITM3 IRF7 NFYA BST2 RTP4 TAP2 PPP4R3B B2M SPTBN5 CCL5 TGM2 RET HELZ2 KCNK2 TRIM22 HSD17B14 EIF3L SPAG16 IFIT1 GLS AGO1 MMP13 PSMB9 APOBEC3B MX2 CFAP221 SAMD9L AGTR1 IL20RB SCARB2 ARB2A FBXO6 SP100 CX3CL1 CDH8 PGAP1 CMPK2 CASP4 SCN7A ZCCHC2 ATP5F1E FNIP1 UTP25 LONRF2 GBP3 XAF1 CLDN23 GIMAP2 SQOR CXCL10 SLC25A28 OAS2 PPM1K HLA-E VDR SLC2A12 MLKL PLEKHG4B CASP1 SELL LYSMD2 MX1 C1R STON2 SLC8A1 MT2A UBE2L6 ARHGAP28 AGTRAP IFIH1 MET PCBD2 ATP10A RHOC TAPBPL PI15 ELOVL3 PTGFR CNP KMO PHF11 MT1E RNF213 NT5E TRIM6 CFB MTURN H1-0 DHX58 OAS3 BTN3A2 ADCY7 SLFN5 LGMN IL18BP IFI16 GDF15 SHFL CARD16 WDFY1 DDX60 BNIP3 TRIM25 IL4I1 GMPR CAVIN2 HLA-F TREX1 TGFB2 KIAA1755 CEACAM1 RSAD2 TPD52 TRIM38 NANOS1 IFI44L RIMBP2 BLZF1 APOL1 SP110 PNPT1 PML PARP12 H2BC5 ARHGAP15 EPSTI1 LRRC3B RABGAP1L SCIN TRIM56 CXCL11 CALHM6 RIMS2 PLSCR1 NMI EIF2AK2 CHMP5 IFIT2 MYD88 PLA1A IGF1 HLA-A TMEM140 NLRC5 LRPAP1 ISG20 PSME1 PARP9 CMTR1 OTUD3 STRBP GABRR1 TNFRSF10D LNPEP IFITM2 TLR3 MT1HL1 DLL1 TAPBP IRF1 SMCHD1 IFITM1 ISG15 CLDN1 TLE2 ZC3HAV1 OSMR HK2 PIK3AP1 CLIC2 TRIM5 PCDH20 CLN8 BTN3A3 CLEC2B TMEM62 LY6E SAMHD1 LAP3 SERPING1 TNFSF13B SLC15A3 TRANK1 SLC44A1 NT5C3A MFNG APOL2 DTX3L EDN3 OASL ANKRD45 STAT1 SLC1A6 UBA7 OAS1 IL7 PARP14 NOD2 TNFSF10 PDE1A MOCOS RASGRP3 RBCK1 ECM2 SAMD9 STC2 BTN3A1 IL15 TRIM14 NAPA VSIG10L CTSS LAMP3 IDO1 LGALS3BP RPS15A INHBE RBM43 PSME2 ERG CXCL16 SP140L COL15A1 PLAAT4 ZNFX1 SCN4B ITGA8 ERAP1 CYP4V2 BICD1 ETV7 ACO1 BTC ADAR CD274 PATL1 STAT2
